Paper: PMC9044796 (part 2 of 2)
Source: Rummagene, which extracts columns of genes from supplementary tables. Genes are given as human symbols even where the study used another organism, and not in the table's order.

Column: 13048_2022_986_MOESM1_ESM.xlsx-up_GSE73935_1-logFC
Caption: “GEOquery”. The study characteristics and sizes of the selected datasets are described in Table **1**  Additional file 1: Supplementary Table 1. DEGs_of_4_datasets
Genes (163): ACTA2, ADA, ADRM1, AEBP1, AKR1C3, ALAS1, ALCAM, ANXA1, ATL3, ATP1A1, ATP2B4, BAIAP2L1, BDP1, BIN1, C1orf115, C3orf18, CAMSAP2, CAPN5, CARMIL1, CBX7, CCDC3, CCNO, CD9, CDC42EP3, CDK18, CDKN2A, CERT1, CFAP68, CHST2, CLIC1, COL18A1, COL5A1, CORO2A, CPQ, CRAT, CRISPLD1, CROT, CRYZ, DDR1, DHRS3, DMKN, DNAJB1, EEIG2, EFNA4, ENTREP3, EPS8, ERAP2, EXOC2, F11R, FBXO2, FLYWCH1, FOXK1, FSCN1, FXYD5, GLTP, GM2A, GPKOW, GUCY1A1, HIVEP2, HK1, HMOX1, HOMER3, HPSE, HTRA1, IFNAR1, IGFBP6, IL1R1, IMPDH1, IRF1, ISG15, KCNMB4, KLF13, KMT5B, LAMB1, LGALS3BP, LHFPL6, LIFR, LMNA, LRRC20, MAFK, MICAL1, MKLN1, MRPS10, MTX3, MVP, MYO1D, MYO6, NAA20, NFASC, NFE2L3, NOTCH1, OST4, P4HA2, PCBP4, PEPD, PFKP, PITPNM1, PLAAT4, PLEKHA2, PLP2, PPIC, PPP3CA, PTPRF, PTPRU, RAB11FIP4, RBM38, RBP1, REEP2, REEP5, RGS19, RHBDF1, RHOC, RILP, RING1, RNF31, SACK1H, SCD5, SERINC2, SFXN3, SH3BGRL3, SH3BP5L, SHANK3, SIRT2, SLC25A24, SLC27A3, SLC40A1, SLC61A1, SLC66A3, SNX3, SOCS3, SOX18, SOX8, SP110, SPARC, SPATS2L, SSH3, STEAP3, STMN3, STX6, SULF2, SURF1, SYPL1, TAGLN2, TBC1D9, TBKBP1, TCF7L1, THBS3, TMC6, TMCO4, TMED9, TMEM243, TMEM54, TNIP1, TNRC18, TRIM27, TTYH2, UBA7, UBE2L6, USE1, VAMP8, VANGL2, ZBTB4, ZNF12

Column: 13048_2022_986_MOESM1_ESM.xlsx-up_GSE73935_2-logFC
Caption: “GEOquery”. The study characteristics and sizes of the selected datasets are described in Table **1**  Additional file 1: Supplementary Table 1. DEGs_of_4_datasets
Genes (771): AACS, AAGAB, ABCA3, ABHD3, ACAA1, ACACA, ACACB, ACADM, ACBD5, ACKR3, ACOX2, ACTN4, ADAM15, ADCK2, ADCY3, ADCY9, ADGRB2, ADGRL1, ADIRF, ADM, ADPRS, AGPAT2, AHNAK2, AIMP2, AK1, ALCAM, ALDH3A2, ALDH9A1, AMFR, ANAPC13, ANGPTL4, ANK3, ANKRD37, ANPEP, ANXA6, AOPEP, APH1B, APOBEC3G, APOC1, ARAP1, ARF6, ARHGEF10, ARHGEF11, ARID5B, ARL2BP, ARPC5, ARSD, ASF1B, ASL, ATL3, ATP5MC1, ATP5MG, ATP5PD, ATP6V1C1, ATPAF1, ATPAF2, ATPSCKMT, AVEN, AVPI1, AXIN2, AXL, AZI2, B4GALT2, BACE1, BACE2, BAG1, BANF1, BCL7C, BCL9, BEND7, BIN1, BLOC1S1, BMPR1A, BPNT2, BTBD10, BTBD6, C1QL1, C1orf115, C1orf122, C1orf54, C2orf68, C5orf15, C8orf82, CA11, CAMK1, CAMK2G, CAMTA1, CAPN15, CAPZA2, CAPZB, CARHSP1, CASK, CASP3, CASP7, CAST, CAV1, CBX6, CBX7, CCDC117, CCDC12, CCDC124, CCDC22, CCNA2, CD248, CD276, CD320, CD81, CD99L2, CDC42EP3, CDC42EP4, CDC42EP5, CDCA3, CDCA5, CDK2AP2, CDK6, CDT1, CENPB, CENPC, CEP55, CERS2, CERT1, CFI, CHGB, CHMP4A, CHPT1, CHST14, CHST7, CIC, CKAP5, CLMB, CLN6, CLPB, CLPTM1, COCH, COL1A1, COL3A1, COL5A1, COL6A1, COLGALT1, COMMD9, COMTD1, COPS7A, COPZ2, COQ2, COQ6, CORO2A, COX6C, COX8A, CPNE1, CPNE2, CPQ, CRAT, CREBZF, CROT, CRYZ, CSPG5, CST3, CTDNEP1, CTDSP1, CTDSPL, CTR9, CTSA, CTSK, CTSS, CUX1, CXCL12, CYB561, CYP2J2, DAG1, DCLK2, DCPS, DDB2, DDRGK1, DENND3, DERA, DERL2, DHCR24, DHFR, DHRS13, DHRS7B, DHX36, DLST, DONSON, DPAGT1, DPM3, DPY19L1, DRAP1, DSN1, DTYMK, DYNC2I2, ECHDC2, EEIG2, EFEMP1, EFNA1, EI24, EIF4E2, ELF4, ELP4, ELP6, EMC1, EMP1, EMP3, ENSA, EPB41L1, ERAP2, ERBB3, ERI3, ERLIN1, ERRFI1, ETFB, ETS1, EXO1, EXOC5, EXOSC10, EXT2, FADS3, FAH, FAM111A, FAM174B, FANCC, FBN1, FBXL3, FBXO3, FCHSD2, FDX2, FGFR1, FKBP2, FLNC, FN3KRP, FNDC3B, FNDC5, FOXJ2, FSTL3, FTSJ3, FUNDC2, FZD4, FZD5, GADD45GIP1, GALNS, GALNT14, GAS1, GAS2L1, GCHFR, GCLM, GET3, GFM1, GFUS, GGH, GLA, GLB1L2, GLI3, GLIPR1, GLIS2, GMPR, GNA11, GNA13, GNAZ, GNG2, GOLGA1, GOLPH3L, GPAA1, GPC1, GPCPD1, GPSM2, GRAMD4, GRHPR, GSE1, GSTP1, GSTT1, GUCD1, GUSB, HACL2, HADH, HADHA, HEXB, HHEX, HIBADH, HIGD2A, HIRIP3, HLTF, HMBS, HOMER2, HOXA10, HPF1, HSBP1L1, HSF2, HTATIP2, HTRA1, HTRA3, IARS2, ICMT, IDNK, IFI35, IFNAR1, IFRD2, IFT25, IGF2BP3, IGFBP2, IGFBP6, IGIP, IL17RB, IMP4, IMPA2, IMPDH1, IQGAP1, IRAG1, IRF3, ITGB1, ITM2B, ITM2C, JAZF1, JTB, KANK2, KAT2B, KAT5, KATNAL1, KAZN, KCNQ1, KCNS3, KDELR2, KDELR3, KEAP1, KHNYN, KIF20A, KIF23, KIF4A, LACTB, LAMA5, LAMC1, LAPTM4B, LATS2, LGALS8, LMF2, LMNA, LOXL2, LPCAT4, LRPAP1, LRRC14, LSM14B, LSS, LY6E, LYSMD2, MAD2L1, MADD, MAGT1, MAN2A2, MAP2K5, MAP4K3, MATN2, MCF2L, MCRIP2, MED4, MET, METTL13, MGMT, MIPEP, MKNK1, MLPH, MME, MMP11, MMP15, MMRN1, MOB3A, MPC2, MPDU1, MPPED2, MPZL2, MRC2, MRPL15, MRPL16, MRPL21, MRPL23, MRPL24, MRPL4, MRPL54, MRPS27, MSN, MT1F, MT3, MTCH2, MTDH, MTHFD1, MTSS1, MTUS1, MTX1, MVB12A, MYCN, MYDGF, MYL6, MYL9, MYLIP, MYLK, MYOT, MZT2B, NAGA, NAGK, NAGLU, NAIF1, NAP1L4, NAV2, NBL1, NCOA3, NDUFA6, NDUFB11, NDUFB7, NDUFB9, NDUFC1, NDUFC2, NDUFS6, NDUFS7, NDUFS8, NDUFV1, NENF, NES, NEURL1B, NFE2L3, NFIA, NFKB1, NFS1, NFU1, NGEF, NID2, NINJ1, NIPA1, NMI, NPR2, NPTX2, NPTXR, NQO1, NR1D2, NR1H3, NRGN, NRP2, NSFL1C, NT5DC1, NTAQ1, NTHL1, NUCB2, NUDT22, NUDT3, NUDT9, OTUB1, OTUD4, P2RX4, P4HB, PACSIN3, PAFAH1B3, PAGR1, PAOX, PAQR4, PARD6A, PATL1, PBX1, PCBD1, PCM1, PCOLCE, PCP4, PCYOX1, PDE5A, PDE6D, PDHX, PDK4, PDLIM2, PDXDC1, PER3, PES1, PGBD5, PGRMC2, PHC3, PHF11, PHF19, PHLDA1, PHLDA3, PICALM, PIGT, PIGU, PITPNM1, PITX1, PKD2, PKN3, PLAAT3, PLAAT4, PLAU, PLCB3, PLCE1, PLEC, PLEKHA1, PLEKHA2, PLLP, PLOD1, PLOD2, PLOD3, PLP2, PLPP2, PLS3, PMF1, PNMA1, PODXL, POLA2, POLD1, POLD2, POLE4, POLG, POLI, POLR2K, POLR2L, POP1, PPIB, PPIC, PPIE, PPP1R12B, PPP1R14B, PPP1R16A, PPT1, PRADC1, PRCP, PRDX4, PRDX5, PRKCA, PRKCB, PRKCH, PRKD1, PRNP, PRRX1, PSMB8, PSMC3, PSMG3, PTDSS2, PTRHD1, PUF60, QPCT, QTRT1, R3HCC1, RAB11FIP4, RAB11FIP5, RAB14, RAB1B, RAB6B, RAB8B, RAD17, RAD21, RAMP1, RAP1GDS1, RAPH1, RASSF1, RB1, RBBP7, RBFA, RBFOX2, RBL2, RBM15B, RBP4, RBP7, RDX, REEP1, REEP3, REEP5, REEP6, RELCH, REPIN1, REV1, RGCC, RGMB, RGS2, RGS5, RHOBTB1, RHOBTB2, RHOD, RIC8A, RNF138, RNF139, RNF169, RNF19A, ROMO1, RPA2, RPP25, RPS6KB1, RTN3, RTRAF, S100A4, SACK1H, SCARF2, SCMH1, SCO2, SCRIB, SDF4, SDHAF1, SDHAF2, SDHAF3, SELENOT, SEMA4B, SEMA5A, SERPINF1, SGCB, SGPP1, SGSH, SH3D19, SHANK3, SIAE, SIGMAR1, SIK3, SIPA1, SIRPA, SIVA1, SLC16A2, SLC17A7, SLC20A2, SLC25A20, SLC26A11, SLC26A6, SLC27A2, SLC29A1, SLC2A4RG, SLC35F5, SLC39A11, SLC40A1, SLC44A1, SLC48A1, SLC66A3, SLC71A2, SLC9A6, SLIT2, SMAD3, SMIM12, SMOC2, SMPD1, SNRNP25, SNX13, SOCS3, SOX18, SP1, SP3, SPAG5, SPATS2L, SPOCK1, SPPL2A, SPR, SPTBN1, SQOR, SRD5A3, SREBF1, SRPRB, SRSF10, SSNA1, ST3GAL4, STBD1, STEAP3, STIM1, STK38, STMN2, STX18, SUCLG2, SUCO, SULF2, SUMF1, SUSD1, SUV39H1, SWAP70, SYNE2, SYNPO2, SYPL1, TACC1, TACO1, TADA1, TAF4, TAGLN2, TAP2, TARDBP, TCEAL1, TCN2, TCTA, TDRD7, TEDC1, TESC, TGFB1, TGFBR3, TGM2, THAP11, THRA, TICAM1, TIMELESS, TIMP1, TIMP2, TJP2, TK1, TLE2, TM2D2, TM7SF3, TM9SF1, TMCO4, TMED1, TMED10, TMED9, TMEM109, TMEM123, TMEM126A, TMEM14B, TMEM160, TMEM168, TMEM186, TMEM229B, TMEM35A, TMEM37, TMEM50B, TMEM97, TMEM9B, TMX1, TMX2, TNNC1, TOB1, TOE1, TOM1L2, TOR3A, TP53I13, TPM1, TPRA1, TPST2, TRAM1, TRAM2, TRAPPC1, TRAPPC5, TREX1, TRIM47, TRPC1, TSEN54, TSPAN4, TSPO, TTC38, TTLL12, TTYH2, TUBB6, TUBGCP3, TYMS, TYRO3, TYSND1, TYW2, UBE2D4, UBE2L6, UBE2Q2, UBE2Z, UBE4B, UBL4A, UBR7, UFSP2, UGP2, UNG, UQCC3, USE1, USP13, USP18, USP37, VEGFB, VEZF1, VGLL4, VPS11, VPS28, VPS35L, VPS54, VSTM5, WASHC5, WDR18, WDR33, WEE1, WTIP, YWHAH, ZDHHC2, ZFP36L1, ZFP91, ZFYVE26, ZNF395, ZW10

Column: 13048_2022_986_MOESM1_ESM.xlsx-down_GSE73935_1-logFC
Caption: “GEOquery”. The study characteristics and sizes of the selected datasets are described in Table **1**  Additional file 1: Supplementary Table 1. DEGs_of_4_datasets
Genes (199): ACADSB, ACSL4, ACTR6, AGL, AMN1, ANGEL1, ANKRD13A, ANKRD28, AP1M2, APOLD1, ARID5B, ARL3, ARL6IP1, ATP5IF1, ATPAF1, B3GALNT2, BACE1, BCKDHB, BCL2L11, BEND7, BEX1, BIVM, BTAF1, CAB39, CAMSAP1, CASP3, CBX5, CD276, CD53, CDC42EP5, CDK19, CDV3, CEP41, CHD7, CHPT1, CHST7, CMSS1, CNNM3, CTSC, CYP2R1, DCAF12, DUSP16, ECPAS, EID2, EIF1AX, EIF4G2, ELP3, ELP4, EML4, EPB41L5, ERBB3, ERMP1, ERRFI1, EXOC6, EXOSC8, FAF1, FAHD2A, FARP1, FBXL15, FBXO9, FDPS, FKBP3, FLRT2, FLYWCH2, FZD7, GATM, GNB5, GNE, HAGH, HAUS1, HES6, HHEX, HIRA, HNRNPH2, HOXC10, INTS10, IPO5, JADE3, JAG1, KCNMA1, KYNU, LARGE2, LCLAT1, LEPROTL1, LIMA1, LMO4, LXN, LYN, LYSET, MAGEA12, MAGI3, MAP2K1, MAP3K20, MAPK6, MBTD1, MED21, MED8, METTL9, MMAB, MORF4L1, MPZL1, MSANTD4, MTSS1, NCOA3, NEK3, NIPA1, NPEPPS, NR4A1, NRDC, NRK, NSMAF, OAZ2, OXR1, OXSR1, P2RX4, PAIP2B, PARD6A, PCGF2, PDE7A, PDHX, PER3, PFN2, PGRMC1, PGRMC2, PHC2, PHKB, PHLPP1, PIGB, PIGY, PIK3C2A, PLS3, POMT1, PPP3CC, PRKACB, PROS1, PROSER1, PRP4K, PRPS1, PSME4, PTPN13, PTPN21, PTPRD, PTPRZ1, RAB11FIP1, RAP2A, RBFOX2, RPRD1A, RSAD1, RTN3, S100PBP, SETD7, SGMS2, SGPP1, SH3BGR, SHROOM3, SINHCAF, SLC27A2, SLC35F2, SLC39A10, SLC6A15, SLIT2, SMCHD1, SNAPIN, SOCS6, SOS1, SPAG16, SPIRE1, SPTBN1, SQOR, SRSF8, STAM, STK26, TBCK, TESC, TMEFF1, TMEM187, TMEM47, TMTC1, TP53BP2, TRAPPC6B, TRMT11, TSEN15, TTC28, TUBGCP3, TWF1, TWSG1, UBA2, UCHL3, USP18, VGLL4, VPS35L, VPS54, WASF1, WWC3, WWOX, YEATS4, YJU2, ZDHHC17, ZEB1

Column: 13048_2022_986_MOESM1_ESM.xlsx-down_GSE73935_2-logFC
Caption: “GEOquery”. The study characteristics and sizes of the selected datasets are described in Table **1**  Additional file 1: Supplementary Table 1. DEGs_of_4_datasets
Genes (602): ABCC1, ABHD16A, ABR, ABRACL, ACOT13, ACSL4, ACTA2, ACVR1, ACVR1B, ADCY2, AFF4, AGPAT4, AHCYL2, AKAP17A, AKR1C1, ALAS1, ALS2, AMD1, AMN1, ANGEL1, ANKRD28, ANKS1A, ANTXR1, AP2S1, AP3B1, APLNR, APOA2, APPL2, AREG, AREL1, ARF1, ARHGAP17, ARHGEF3, ARID4B, ARIH1, ARIH2, ARL8B, ARMCX1, ARMCX3, ARPC5L, ATG5, ATP13A2, ATP6V1D, ATP6V1F, ATP8B1, ATRN, B3GNT5, B4GALT3, B4GALT5, BACC1, BAZ1A, BBLN, BCAR1, BCAT1, BCKDHB, BCL2, BCL7A, BCL9L, BDH2, BEX1, BEX2, BEX4, BIVM, BLOC1S6, BPGM, BTAF1, BTBD3, BTN2A1, BYSL, C19orf25, C6orf89, C9orf78, CA12, CALD1, CARMIL1, CASP4, CCDC28A, CCDC43, CCN2, CCNB1IP1, CCND2, CCNG1, CCNO, CD109, CD24, CDC25B, CDC40, CDC42EP1, CDCA7L, CDCP1, CDK19, CDK5R1, CDK7, CDKN1A, CDKN2A, CDR2, CDYL, CEP41, CES1, CHD7, CHMP5, CHN2, CHURC1, CIART, CIPC, CITED2, CLDN12, CLDND1, CLEC2B, CLIP2, CMTM3, CMTM4, COL1A2, COL4A1, COL4A2, COX7A2, CPA2, CPVL, CRABP2, CRAMP1, CREB3L1, CREB5, CREBRF, CRISPLD1, CRISPLD2, CRMP1, CSNK2A2, CSRNP2, CTNND1, CTSB, CTSC, CXCL14, CYP4X1, CYSTM1, CYTH2, CYTL1, DAB2, DAPK1, DCAF12, DCP1A, DCP2, DCTN4, DDA1, DDAH2, DDR1, DDX20, DENND2A, DESI1, DGKA, DGUOK, DHTKD1, DIP2B, DKK1, DMTF1, DNAAF9, DNAJB6, DNAJC12, DNAL1, DNAL4, DNMT3A, DOCK11, DOCK6, DPYSL3, DRAM1, DUSP2, DUSP5, DUSP6, DYNLT1, ECD, ECHDC1, EEF2, EHBP1, EHD3, EIF1B, EIF2S3, EMB, EPB41L5, EPHA2, EPS8, ERCC5, ETF1, ETFRF1, ETNK1, ETV4, EXOC2, FAHD2A, FAM117A, FAM131A, FAM234B, FAM241B, FAM89B, FBLIM1, FBXO30, FCER1G, FGD6, FHOD3, FIG4, FMNL2, FMOD, FNBP1L, FOXC1, FRAS1, FSCN1, FXR2, FZD7, G3BP2, GABARAP, GATAD2A, GATM, GBA2, GCC1, GCC2, GCH1, GDF15, GDI1, GFPT1, GLIPR2, GLRX, GLT1D1, GLUL, GMEB1, GMIP, GNAI1, GNG11, GPM6B, GPRC5B, GRAMD1C, GRK3, GSN, GTF2B, GUCY1A1, HBEGF, HBP1, HBS1L, HDAC5, HEBP2, HECA, HIGD1A, HIPK2, HIVEP2, HK1, HLA-DMA, HLA-E, HMGXB3, HMOX1, HOMER3, HOXB5, HOXB7, HOXC10, HSD17B14, IBTK, IER3, IER5, IFITM1, IFITM3, IFT20, IFT27, IGBP1, IGF1R, IGF2R, IGFBP7, IL17RD, INPP5K, IP6K2, IRS2, ITPKB, IVNS1ABP, IWS1, JAG1, JUNB, JUP, KBTBD2, KCNMB4, KDM1B, KDM3A, KDM5B, KIAA1191, KIF21B, KIF3C, KLF9, KLHL13, KLHL21, KRAS, LANCL1, LARGE1, LBH, LDB2, LDOC1, LGALSL, LIN28B, LMBR1L, LMO4, LPL, LRP11, LRRFIP1, LTV1, LXN, LYPLAL1, LYRM4, MAFG, MAP3K20, MAPK4, MARF1, MB21D2, MBNL2, MBTD1, MCFD2, MDFI, MED12, MEOX1, METTL9, MEX3A, MGAT3, MIDEAS, MIDN, MIMS2, MINDY3, MINPP1, MITF, MKKS, MOAP1, MPC1, MRPS30, MTNAP1, MTURN, MXD1, MYO1D, MYO1E, MYO6, NCBP2, NCOA7, NDUFAF4, NECTIN2, NFASC, NISCH, NLK, NOL4L, NPR3, NR4A1, NRN1, NT5E, NUFIP2, NUP153, NUP42, NUS1, OAZ2, OCIAD2, ORC3, OSBPL2, OSBPL8, OSTM1, OTUD5, OXR1, P4HA2, PACC1, PAIP2B, PALMD, PARM1, PARN, PARP8, PBDC1, PCDH1, PCGF2, PCSK9, PDE7A, PDGFD, PDLIM5, PEBP1, PELO, PEX7, PFKFB3, PHF23, PHF6, PHF8, PHIP, PIBF1, PIGF, PIM3, PIP4K2B, PITPNA, PLAT, PLCG2, PLEKHB1, PLEKHB2, PLEKHM1, PLEKHO2, PLPP3, PLPPR4, PMEPA1, PNISR, PNP, PNRC2, POGZ, POLR1H, PPARG, PPFIBP2, PPM1B, PPP1R11, PPP1R3C, PREP, PRICKLE2, PRKAG2, PRKX, PROS1, PROSER1, PSD3, PSMB1, PTBP2, PTP4A1, PWWP3B, PXN, QSOX1, RAB32, RAB4A, RAB5A, RAB7A, RANBP17, RANBP2, RAP1GAP2, RAP2A, RASA1, RBM34, RBPMS, RC3H2, RCAN2, RCBTB1, RDH10, REC8, RELB, RGL2, RHBDF1, RHOBTB3, RHOU, RICTOR, RIN2, RNASE1, RNF114, RNF14, RNF8, RRP1B, RTCA, RWDD1, RXRB, S100B, SASH1, SCAF8, SEC63, SECISBP2, SELENBP1, SELENOI, SELENOK, SELENOM, SENP5, SENP6, SERINC2, SERPINI1, SERTAD1, SESN1, SF3B5, SF3B6, SFT2D1, SGK1, SGPL1, SH3BGRL, SH3BGRL2, SH3PXD2B, SH3RF3, SHPRH, SINHCAF, SKA1, SLC18B1, SLC19A2, SLC1A5, SLC25A29, SLC26A2, SLC35F2, SLC35F6, SLC37A3, SLC38A1, SLC39A10, SLC6A15, SLC7A11, SLC7A7, SLC7A8, SNX19, SOCS6, SOX4, SOX9, SPAG9, SPRY1, SRGAP2, SRPK1, SRPX, ST6GAL1, STAMBP, STAT3, STAU1, STK35, STK4, STMN3, STOM, STX3, STX6, SUGCT, SUPT4H1, SUPV3L1, SYNCRIP, SYNJ2BP, SYT11, TBCK, TBPL1, TCEAL8, TDRKH, TES, TEX10, TFPT, TGIF2, THEMIS2, THY1, TIMP3, TLNRD1, TMCC2, TMEFF1, TMEM132A, TMEM263, TMEM50A, TMSB15A, TMTC1, TNFAIP3, TNFRSF10D, TNFRSF1B, TNKS2, TNPO1, TNRC18, TP53INP1, TP53INP2, TPBG, TPCN1, TPD52L1, TRAF4, TRIB1, TRIB2, TRIB3, TRIM2, TRIM27, TRMT11, TSC22D3, TSPAN33, TSPAN6, TSPYL2, TSPYL4, TXNIP, TXNRD1, UBE2D1, UBLCP1, UNC119, UNC119B, USO1, VANGL2, VGF, VPS18, VPS37B, VTA1, WASF1, WASF3, WDCP, WDFY1, WDR19, WDR26, WIPF1, WLS, WRNIP1, YAP1, YES1, YIPF3, YPEL3, YPEL5, YRDC, ZBED4, ZBTB18, ZCCHC14, ZCCHC17, ZFAND3, ZFP36, ZFTA, ZHX2, ZNF133, ZNF263, ZNF302, ZNF385B, ZNF605, ZNF627, ZNF629, ZNF675, ZNF680, ZNF776, ZNF84, ZNHIT1, ZNHIT3, ZNHIT6, ZSCAN18, ZYX

Column: 13048_2022_986_MOESM1_ESM.xlsx-up_GSE54772-
Caption: “GEOquery”. The study characteristics and sizes of the selected datasets are described in Table **1**  Additional file 1: Supplementary Table 1. DEGs_of_4_datasets
Genes (609): AASDHPPT, ABCB1, ABCB6, ABCE1, ABHD17C, ACAA2, ACBD6, ACOT13, ACOT9, ACSS1, ADAMTS16, ADAMTS8, ADAT2, ADGRB3, ADGRE1, ADGRL3, ADSL, AFDN, AFF1, AK6, AKAP14, AKAP7, AKIRIN1, ALKBH8, ALPK2, ANAPC10, ANGEL1, ANO4, ANOS1, AOAH, AOC3, APAF1, APBB1IP, APH1B, APOBEC3G, APOC1, APOE, ARHGAP10, ARHGEF3, ARL2BP, ARL5B, ARMC10, ARMCX5, ARPC1A, ASB9, ASMTL, ASS1, ATP1B3, ATP6V1B2, AUNIP, BAG2, BATF3, BCAS2, BCAS4, BCL11A, BCO1, BCOR, BEND4, BET1, BEX1, BEX4, BEX5, BID, BIRC3, BLVRA, BMP5, BMP6, BOD1, BTBD3, C19orf12, CACHD1, CADPS2, CASP3, CCDC181, CCDC88C, CCL2, CCL20, CCNH, CCT6A, CD200, CD47, CD83, CDC123, CDC23, CDH19, CDH6, CDIN1, CDK5RAP1, CDKAL1, CEMIP2, CEND1, CEP19, CEP70, CERS6, CFAP95, CHCHD3, CHMP2B, CHORDC1, CIPC, CLDN12, CLTB, CLU, CMPK2, CNGB1, CNKSR2, CNKSR3, CNOT8, CNTN3, COA1, COA6, COL11A1, COL4A5, COPS6, COX7A1, CPEB1, CPNE8, CPOX, CPSF3, CPT1C, CR2, CRLF3, CROT, CRYAB, CSE1L, CSNK1A1, CTPS1, CTSC, CUL1, CUL2, CXCL14, CXCL3, CYB5A, CYB5R2, CYCS, CYFIP1, CYFIP2, CYP2J2, CYREN, DACH1, DARS2, DAW1, DBF4, DCAF12L2, DCAF13, DCAF6, DCLK1, DDX1, DDX10, DDX50, DDX60, DESI1, DFFB, DHX29, DHX37, DIMT1, DIPK1B, DIRAS3, DMD, DNAAF2, DNAI4, DNAJC19, DNM3, DNMT3B, DOCK4, DPH5, DRAM1, DRC10, DTNA, DYNC2I1, EAF2, EBI3, EBPL, ECD, ELOVL4, EMILIN3, EPHA5, ERCC8, ESR1, EXTL2, EYA4, FABP5, FAM135A, FAM162A, FAM216A, FAM9B, FANCF, FASTKD2, FBXO16, FH, FIRRM, FKBP14, FSIP1, G3BP2, GADD45A, GALNT11, GCA, GCH1, GCLM, GCNT3, GDAP1, GEMIN5, GGNBP2, GLRB, GLRX2, GLUL, GNG11, GNL2, GNPTAB, GPATCH4, GPM6B, GRK3, GSTA4, GSTM4, GTF2A1L, GTPBP4, GUCA1C, GUCY1B1, HAPSTR1, HAVCR1, HCCS, HENMT1, HERC4, HERC5, HERPUD2, HILPDA, HLA-DPA1, HMOX2, HOXA1, HSPA12A, HSPA4, HSPA4L, HSPA9, HSPBAP1, IARS1, IFI16, IFIH1, IFNGR1, IFT74, IGFN1, IKZF2, IL10RB, IL18R1, IL27RA, IL6, IL7, IMPA1, IMPACT, IMPDH1, INTS13, INTS7, INVS, ISL1, ITGB8, ITPR1, JAG1, KARS1, KCNQ2, KDELR2, KIN, KISS1R, KLK8, L3MBTL4, LANCL2, LARP1B, LDOC1, LGI2, LIPT1, LRCH4, LRFN5, LRG1, LRPPRC, LSM11, LURAP1L, LY6K, LYAR, LYPLAL1, LYRM7, LZTS1, MAB21L3, MACIR, MAGEA1, MAGEA11, MAGEA12, MAGEA6, MALSU1, MAPKBP1, MARK1, MASTL, MATCAP2, MCEE, MDH2, MED27, MED28, MEF2C, MERTK, MEST, METTL21A, METTL8, MFN1, MGARP, MGAT3, MGAT4C, MGST1, MICALL1, MIER1, MIOS, MMADHC, MPC2, MPLKIP, MPP7, MRLN, MRPL22, MRPL47, MRPL50, MRPS18B, MTUS1, MUC3B, NAE1, NAMPT, NAP1L2, NAP1L3, NAP1L5, NCAM1, NCAPG2, NCOA7, NDC1, NDUFAF5, NDUFB2, NDUFV3, NECTIN2, NEDD4L, NEXMIF, NFATC2IP, NFKBIE, NFU1, NIBAN1, NIPSNAP2, NLGN4X, NMNAT1, NOC3L, NOCT, NOL10, NOL11, NOM1, NOP10, NOS1, NOVA1, NPM1, NPTX2, NRCAM, NRXN3, NSA2, OAS3, OCRL, OFD1, OLFML1, OPHN1, OPTN, ORC5, PAM16, PCDH19, PCDHB11, PCDHB5, PCDHB6, PCDHB8, PDE10A, PDGFRL, PDHA1, PEG10, PGBD4, PGM3, PGR, PHACTR2, PHF21B, PHTF2, PHYHIPL, PIGH, PIGW, PIK3R3, PLA2G4C, PLCG2, PLCXD1, PLEKHG1, PLEKHG4B, PLEKHH2, PNO1, PNPLA4, POLR1A, POLR1B, POLR2H, POLR3G, POLR3GL, PON2, POU3F3, PPARGC1B, PPFIBP2, PPIF, PPIP5K2, PPP1R9A, PPP2CA, PPP2R2A, PPP2R5A, PPP3CC, PPT1, PRADC1, PRKX, PRPF4, PRR7, PRXL2C, PSTK, PTCRA, PTPN13, PTPRD, PTRH2, PUM2, PURG, PUS7, PXYLP1, PYCR1, PYROXD1, RAB11A, RAB39B, RAB9A, RABGAP1L, RAD50, RADX, RARS1, RASGRP1, RBM28, RBMX2, RC3H2, RCBTB2, RDH11, REPS1, REV3L, RFC4, RFESD, RFX3, RFXANK, RGS14, RGS19, RGS5, RHEB, RHOBTB1, RHOU, RIC8B, RINT1, RNASEH1, RNF216, RNF44, ROBO1, RPL22, RPL26L1, RPL27, RPS23, RPS6KA6, RSL1D1, RTN4IP1, RUNDC3B, RWDD2A, RXFP1, RYR2, SAAL1, SAGE1, SAMD5, SCAMP1, SDF2, SDHAF3, SDHB, SEMA3A, SEMA3E, SEMA5A, SEPSECS, SF3B6, SFXN1, SH3RF1, SH3RF3, SHISA9, SHLD2, SHOC1, SIGIRR, SIX3, SKP1, SLC12A8, SLC18B1, SLC25A12, SLC25A13, SLC25A33, SLC38A6, SLC39A14, SLC39A8, SLC60A1, SLFN11, SLFN5, SLIT2, SMIM17, SMIM30, SMPD2, SMURF2, SNAP91, SND1, SOCS5, SORBS2, SOX17, SOX5, SP4, SPAG17, SPMIP4, SPP1, SPTLC3, SRA1, SRD5A1, SRP19, SRPK2, SSBP1, STAG1, STARD3NL, STK17A, STK3, STK31, STMN3, STOM, STON2, STX18, STXBP5, SUPV3L1, SYAP1, SYNGR1, SYNJ1, TAF1D, TAF4B, TBC1D31, TBCA, TBCK, TBL1X, TBX15, TCF4, TENM3, TFPI2, TIMP3, TLL2, TMED9, TMEM14A, TMEM168, TMEM200A, TMEM225B, TMEM243, TMEM248, TMEM69, TNFRSF9, TRAPPC3, TRIM14, TRIM4, TRIT1, TRPM4, TRRAP, TTC39C, TTLL11, TUBGCP4, TXNDC15, UBC, UBE2D4, UBE2E2, UBE3D, UQCC5, UQCC6, UQCRFS1, USP25, USP45, UTP14A, UTP6, VEPH1, VSIG10L, WASF1, WDR41, WDR72, WIF1, WNT5A, WRN, WTAP, XPR1, YAE1, YWHAQ, ZBTB24, ZC3HC1, ZCCHC10, ZCCHC9, ZFR2, ZKSCAN5, ZNF121, ZNF200, ZNF208, ZNF22, ZNF25, ZNF254, ZNF280C, ZNF354A, ZNF367, ZNF404, ZNF43, ZNF462, ZNF507, ZNF570, ZNF571, ZNF582, ZNF655, ZNF786, ZNF883, ZNF891

Column: 13048_2022_986_MOESM1_ESM.xlsx-down_GSE54772-
Caption: “GEOquery”. The study characteristics and sizes of the selected datasets are described in Table **1**  Additional file 1: Supplementary Table 1. DEGs_of_4_datasets
Genes (613): ABCC3, ABHD6, ADCY7, ADD3, ADGRG2, ADRB2, ADSS1, ADTRP, AIG1, AIP, AJUBA, AK3, AKAP10, AKT3, ALDH2, ALDH5A1, ALS2CL, ANAPC11, ANKRD40, ANO6, ANTXR1, ANTXR2, ANXA5, APBB2, APLP2, ARHGAP12, ARHGAP29, ARHGAP42, ARHGEF40, ARL14, ARL4C, ARL8B, ARPC5, ARPIN, ARRDC1, ARRDC3, ARRDC4, ASAP2, ASL, ATP6AP2, ATP6V1H, ATP9B, AVPI1, AXIN2, B3GLCT, BACH1, BAZ2B, BBS12, BCAT1, BCL2L11, BEND3, BIRC7, BIVM, BMP1, BMP8B, BOD1L1, BORCS7, BRIP1, BTG1, C8orf48, CAMK2N1, CAPN1, CARS2, CAVIN3, CBR3, CCBE1, CCDC174, CCDC92, CCNE2, CD109, CD24, CD59, CD9, CDC16, CDC25B, CDCP1, CDH13, CDIP1, CENPW, CEP152, CETN2, CFL1, CHAMP1, CHST11, CHST2, CISD2, CKAP2, CMTM6, CMTM7, COIL, COL5A1, COL5A2, COL6A1, COPS9, CORO1B, CORO2A, COX7B2, CPE, CPM, CREG1, CRTAP, CSRP1, CTCF, CTDSPL, CTH, CTSD, CTTN, CYBA, CYP4V2, CYRIA, DAG1, DAZAP2, DCAF5, DCTD, DCTN3, DDX39A, DENND3, DERL2, DHRS2, DHX32, DIS3, DLG1, DLX4, DNAAF11, DNAJC4, DOCK11, DSC2, DSP, DUSP4, DUSP5, DUSP7, DYRK4, E2F5, E2F7, EAF1, ECHDC2, EIF4E3, EIF4EBP2, ELMOD2, EMP1, ENO2, ENPP1, EPCAM, EPHB2, EPS8, ERCC5, ETHE1, ETV7, EVA1B, EXOG, EXPH5, F3, F8, FADD, FADS2, FAH, FAIM, FAM111A, FAM120C, FAM167A, FAM186A, FAM32A, FAM8A1, FAU, FBXL15, FBXL2, FBXO4, FEZ2, FGD1, FGFBP1, FLI1, FLYWCH2, FOLR1, FOXA2, FOXE1, FOXO3, FOXQ1, FTH1, FUCA2, FUNDC2, FUT4, FYTTD1, GAA, GALNT3, GCNT1, GFOD1, GJB3, GLIPR1, GLUD1, GNAI2, GNG10, GOLGA7, GPC1, GPD2, GPR39, GPRC5A, GPRC5C, GPX1, GSK3B, GSKIP, GSN, GSTT1, GTF2IRD2, GTF3C4, GUF1, GXYLT2, H2AC6, H2AX, HDAC4, HECW2, HEXA, HNMT, HNRNPUL2, HOXA10, HOXA13, HOXB2, HOXB3, HOXB6, HOXB7, HOXD1, HPS3, HS3ST1, HS3ST3A1, HSD17B1, HSPA2, HTRA1, HUWE1, HYCC1, IDNK, IER5L, IFITM1, IFITM2, IFNAR1, IFT70A, IFT88, IGDCC4, INAVA, ING1, INHBB, INPP1, IRS2, ITGAE, ITGB4, ITPR2, IVD, JUP, KANK1, KAT5, KBTBD11, KCNK1, KDM2A, KDM2B, KDM5B, KIAA1143, KIAA1549L, KIFC1, KITLG, KLF12, KLHDC7A, KLHDC8B, KLHL20, KMT5B, KRABD4, KRCC1, KRT19, LBH, LHFPL6, LIG1, LLGL2, LLPH, LRCH1, LRFN4, LRP11, LRP5, LRRC1, LRRC17, LRRC45, LRRC75A, LTBR, LY75, LYPD6, LZTFL1, MAGEE1, MALL, MANSC1, MAP3K9, MARCKS, MARVELD1, MARVELD2, MCOLN3, ME1, MEGF9, MFSD1, MID2, MIF, MIS12, MLLT11, MMP1, MMP10, MMP28, MOB3B, MOSPD1, MOXD1, MPDZ, MPRIP, MRPL11, MRPL33, MRPL54, MRPL58, MRPS10, MSRB1, MSRB3, MST1R, MT1E, MT1HL1, MT1X, MT2A, MUC1, MUC6, MXRA5, MXRA7, MYBL1, MYEOV, MYL5, MYL6, MYO5C, N4BP2, N4BP2L2, NAA40, NACC2, NALCN, NAPRT, NARF, NCOA2, NCOR1, NDRG1, NDUFB4, NFYA, NHS, NIF3L1, NIPAL2, NNT, NOTCH1, NPFFR2, NRG1, NSD2, NTN1, NUDT14, NUP210, OCIAD2, OXCT1, P4HTM, PABIR2, PADI1, PAFAH1B1, PAN3, PANK1, PAPLN, PAQR6, PARD6G, PARP11, PARP16, PBX1, PBX3, PBXIP1, PCGF3, PDE4A, PDE7B, PDGFA, PEBP1, PEX2, PGAP3, PGAP4, PGBD1, PGLS, PHF11, PHLDA1, PHLDA3, PIERCE2, PIP5K1C, PITPNM3, PJVK, PKD2, PKP3, PLAA, PLAAT3, PLAGL1, PLEK2, PLOD2, PLSCR4, PNMA2, POGLUT2, POGLUT3, POLA2, POLE4, POLR1D, PPL, PPP1R13B, PPP6R3, PRDX2, PREX2, PRKACB, PRKD3, PROS1, PRRX2, PSIP1, PSMB6, PSMD9, PSMG2, PTEN, PTPRK, PTPRM, PTTG1IP, PXDC1, PXMP2, RAB14, RAB21, RABEP1, RAC2, RAP2A, RASA3, RASIP1, RASL12, RASSF5, RBBP8, RBM39, RBP7, RBSN, RCAN2, RCOR1, RELL1, RETREG1, RGL3, RIPK4, RIPPLY3, RNASEH2B, RNF167, RNF182, RNF41, RPF1, RPH3AL, RREB1, RTKN, RTL8A, RTN4R, RYBP, S100A16, S100A3, S100A4, S100A5, S100A6, SAC3D1, SACK1H, SALL1, SAT1, SATB2, SC5D, SCAMP2, SCAP, SCP2, SCRN2, SELENOH, SEMA3F, SEMA4B, SERPINB1, SERPINB9, SERPINE2, SETD1B, SETD7, SGO1, SH3RF2, SHOC2, SIX1, SKA2, SLC20A1, SLC25A11, SLC25A15, SLC25A27, SLC25A38, SLC25A43, SLC29A3, SLC2A10, SLC33A1, SLC35F3, SLC39A4, SLC43A3, SLC44A1, SLC46A1, SNF8, SNPH, SNRK, SNRNP48, SNX7, SOCS2, SORCS2, SOX9, SPANXB1, SPON1, SPRY2, SPTY2D1, STAU2, STC1, STK38, STRADB, SUPT4H1, SUSD2, SVBP, SWAP70, SYTL1, SYTL4, TAB3, TARBP1, TBC1D5, TCIRG1, TDO2, TDRD3, TFDP2, TGFBI, TGFBR1, TGIF1, TGM2, TIMP2, TLCD4, TM4SF1, TM9SF1, TMCC3, TMEM11, TMEM117, TMEM154, TMEM17, TMEM181, TMEM219, TMEM256, TMEM41B, TMEM47, TMEM9B, TMPO, TNFRSF10D, TNFRSF1A, TNRC6C, TOPORS, TOR4A, TPM2, TRAPPC6A, TRERF1, TRHDE, TRIM7, TRIOBP, TRIQK, TRMT5, TRPC1, TSC22D1, TSPAN3, TSPAN31, TSPAN5, TTC9, TUSC3, TWIST2, U2AF1, UBB, UBE2E1, UBE2N, UBL4A, UBR7, UBTF, UBXN2B, UFM1, UGT8, ULBP2, ULK2, UNC93B1, USP12, USPL1, UVSSA, UXT, VAMP8, VEZF1, VPS35L, VPS37B, VPS52, WNT10A, WSB1, YIPF6, ZBTB4, ZBTB6, ZCCHC17, ZCCHC24, ZDHHC6, ZFP36L2, ZFP90, ZFP91, ZHX2, ZKSCAN3, ZKSCAN4, ZNF114, ZNF185, ZNF33A, ZNF395, ZNF439, ZNF44, ZNF443, ZNF445, ZNF532, ZNF559, ZNF594, ZNF606, ZNF621, ZNF664, ZNF704, ZNF718, ZNF827, ZNHIT3, ZSCAN26

Column: 13048_2022_986_MOESM7_ESM.csv--Gene
Caption: database. Alterations occurred in 26 of 252 samples (10%), including 1 missense mutation (0.4%), **7**  Additional file 7: Supplementary Table 7. Relationship_of_mutation_with_RIPK2
Genes (9): AGTPBP1, ASAP1, FZD7, HERC5, KIAA0232, MAP3K10, PATJ, PDAP1, XIRP1

Column: 13048_2022_986_MOESM6_ESM.csv--Gene
Caption: cancer patients who were treated with Taxol in the TCGA-OV database. Alterations occurred in 2**6**  Additional file 6: Supplementary Table 6. Relationship_of_CNA_with_RIPK2
Genes (114): ABCA2, AGPAT2, AJM1, ALKAL1, ANAPC2, ANK3, ASPH, ATP6V1H, BHLHE22, BPNT2, C6, C8G, CA8, CALB1, CAMSAP1, CARD9, CCDC183, CCDC6, CHD7, CIMIP2A, CLIC3, CNBD1, CNGB3, CYP7B1, CYSRT1, DCAF4L2, DECR1, DIPK1B, DNLZ, DPP7, EDF1, EGFL7, ENTPD2, ENTPD8, ENTR1, EXD3, FAM110B, FBXW5, FUT7, GGH, GPSM1, GRIN1, INPP5E, KCNT1, KIRREL3, LCN10, LCN12, LCN15, LCN6, LCN8, LCN9, LCNL1, LHX3, LPCAT1, LRRC26, LRRC69, MAMDC4, MAN1B1, MMP16, MOS, MRPS28, MYOZ2, NACC2, NBN, NDOR1, NECAB1, NELFB, NKAIN3, NOTCH1, NOXA1, NPDC1, NRARP, NSMF, OPRK1, OSGIN2, OTUD6B, PAXX, PENK, PHPT1, PIP4P2, PMPCA, PNPLA7, PTGDS, QSOX2, RAB2A, RABL6, RB1CC1, RNF208, RPS20, SAPCD2, SDR16C5, SEC16A, SLC26A7, SLC34A3, SMARCA2, SNAPC4, SOHLH1, SOX17, SSNA1, ST18, STPG3, TMEM141, TMEM203, TMEM250, TMEM64, TOR4A, TPRN, TRAF2, TTPA, TUBB4B, UAP1L1, UBAC1, USP53, ZBTB10
